Paper: PMC11407897
Source: Rummagene, which extracts columns of genes from supplementary tables. Genes are given as human symbols even where the study used another organism, and not in the table's order.

Column: ECAM2022-8748434.nxml-Table_1-GENE
Genes (12): ANXA1 ANXA10 ANXA11 ANXA13 ANXA2 ANXA3 ANXA4 ANXA5 ANXA6 ANXA7 ANXA8 ANXA9
